Paper: PMC11841399
Source: Rummagene, which extracts columns of genes from supplementary tables. Genes are given as human symbols even where the study used another organism, and not in the table's order.

Column: fimmu-16-1518144.nxml-Table_1-Gene
Genes (14): CLDN4 CYGB FGL2 FOXA1 GPR158 GSTM2 GSTM5 GULP1 ITGA8 KLF11 LOXL1 PHGDH RRBP1 SLC31A1
